Source: Rummagene, which extracts columns of genes from supplementary tables. Genes are given as human symbols even where the study used another organism, and not in the table's order.

Genes (9): ALDH1A3 CD24 CD44 CSN2 ITGA6 KRT5 KRT7 KRT8 LALBA
Column: pone.0131285.s009.docx-0-
Caption: detectable or undetected in MCF10A cells in 2D culture, were abundantly expressed in mammospheres (**S4 Table**)  Percentage of MCF10A cells expressing indicated markers in mammospheres.Data represent the average positive cell percentage calculated from 10 viewing field in a thin section (original magnification, ×200).(DOCX)  Click here for additional data file

Genes (8): CSN2 KRT14 KRT5 KRT7 KRT8 LALBA SMN1 VIM
Column: pone.0131285.s007.docx-0-1
Caption: these basal and luminal markers in MCF10A cells As shown in Fig 2A and **S2 Table**  Percentage of MCF10A cells expressing basal, luminal or breast-specific markers in 2D culture.Data represent the average positive cell percentage calculated from 10 viewing fields (original magnification, ×200).(DOCX)  Click here for additional data file

Paper: PMC4493126
